Source: Rummagene, which extracts columns of genes from supplementary tables. Genes are given as human symbols even where the study used another organism, and not in the table's order.

Genes (6): BAG6, C6orf47, CLIC1, GPANK1, MSH5, PRB3
Column: 13071_2023_Article_5660.nxml--Groups_name; 13071_2023_Article_5660.nxml--Study_group
Caption: ± 0.49 in the footpads and 5.89 ± 0.96 in the lymph nodes (Table **10**)  Comparison of the parasite burden 3 days after the intervention in treatment groupsG1G2G3G4G5G6G7G8

Paper: PMC9936726
